Paper: PMC9597358
Source: Rummagene, which extracts columns of genes from supplementary tables. Genes are given as human symbols even where the study used another organism, and not in the table's order.

Column: Table_2.xlsx-Table_S2-Target
Caption: Click here for additional data file
Genes (72): ADA, ADAM12, AFG2B, AOC2, CACNA1D, CCN5, CDKN2A, CEBPB, CLIC3, COL6A1, COL6A2, CYP1B1, CYP2J2, DNMT3B, DRC4, EMX2, FAAH, FANCA, FBXL19, FZD10, G6PC1, GLRX5, GNG12, HAS2, HOXC11, HOXC13, HOXC6, HOXD1, HOXD3, HOXD8, HSD3B7, IFNG, IL6, IRX5, KRABD3, LILRB1, MATN1, MC1R, MICALL2, MSX2, MTSS1, NBPF1, NR2F1, ORAI3, PCNX3, PDE7B, PEDS1, PITX1, POFUT2, PROX1, PRPF4, PRSS53, RASSF8, RHPN1, RNF112, SALL4, SGK1, SIX2, SPIRE2, SRC, STIL, SULF2, TAL1, TFPI2, TLL1, TP73, VKORC1, WDFY3, WT1, ZFHX4, ZFP82, ZNF572
